Paper: PMC5347094
Gene lists read by software from the paper's tables and supplementary files (Rummagene). Names were converted to human gene symbols, whatever the organism studied; row order is not kept.

Column: srep44351-s2.xls-S_Table_S4-Gene_Symbol
Caption: Supplementary Tables
Genes (268): PIP, NR3C1, PGLYRP2, PHB1, EDN1, RXRA, ESR2, HGF, BID, PDE4D, TLR9, IL23R, CXCL10, AHR, CRBN, PTPN22, SOCS1, IL13RA2, ID3, SMAD3, PGLYRP4, SIGIRR, TREM1, GCNT3, PROS1, F10, PDE4A, CD44, MMP7, TLR1, MYD88, IL1B, CR2, TRAF2, CFH, IL24, NOD2, GUCY2C, DRD4, NLRX1, IL2, IRF3, B2M, RIGI, AKT1, CD47, IL10RB, PPP3CB, NFKBID, SPP1, ITGA1, TRAF3IP2, TPMT, COL1A2, FKBP1A, CORT, CD274, FAS, FCER1A, KRAS, ITGB3, IFNB1, ERN2, TRPV1, SOCS3, AGR2, PIK3R1, NOS2, MMP9, PON1, ADORA2A, HSF2, TLR2, STAT5A, ITGB7, PPP3CA, STAP2, LGALS4, SIRT6, RASGRP4, PDE4B, NRG4, IL1RN, CEACAM1, GTPBP1, CXCL3, PPARG, BSN, ITGB8, CXCL5, SMAD7, CKB, IL22, PIK3CG, MEP1A, NLRP3, CCL11, NOD1, NKX2-3, S1PR4, STX2, MERTK, POR, ADAMTS12, VDR, IL25, CEBPE, PGLYRP3, STAT1, ALOX12, LTB, ALOX15, CRP, ITGA4, ADM, IL23A, SELP, NR5A2, MUC1, CYLD, TLR4, HTR7, SOD1, FGFR2, C3, TFF3, IL7, FAAH, LCN2, MPO, TLR3, CD40LG, TREX1, IL10, PLS1, MTOR, IL21, PDE4C, PTPN11, DMBT1, STAT3, LBP, ENTPD1, CCR5, CYP11A1, TGFBR2, TBX21, PTGS2, CDH1, TNFAIP8, AKT2, JAK2, PROCR, APOA4, NFKBIA, CKM, PIK3CD, DRD2, TNFAIP3, CCR2, HSF1, PYCARD, PROC, BATF, EBI3, FERMT1, TKTL1, ANXA1, EREG, MST1, IL17A, SERPINE1, IL4, JAK1, HSP90B1, IL6ST, NOS3, NLRP6, MME, STAT5B, CD40, IL18, TYK2, LTF, FUT7, PPP3CC, DRD3, CSF2, F2RL1, KSR1, ALB, CTLA4, CSF1R, IL6, PDCD1, TNF, RPTOR, ALOX5, SELE, RORC, HSD11B1, STAT6, RUNX3, CFB, MC2R, VEGFA, ATM, IL22RA2, CYP11B1, NCF4, NR1H4, COL1A1, AXL, JAK3, ATG16L1, NFKB1, RETNLB, DRD5, ATP11C, TRPM8, TGFB1, CRLF2, NFIL3, RAG2, CASP1, TNFRSF14, ICAM1, HPGDS, PLG, TNFRSF1A, IL27RA, IL2RA, CD80, WAS, NFE2L2, IL13, RAC1, LY96, CD69, LTBR, IL1R1, TNFRSF11B, IFNG, GPX1, DDIT3, CALCA, HPGD, NCF1, PTGS1, CR1L, RAG1, IL12B, SLPI, GPX2, B3GNT6, S100A8, GNAI2, STAT4, IL12A, ABCC4, S1PR1, CALCB, RELA, XBP1, CXCL2, IL10RA, ID2, RAC3

Column: srep44351-s2.xls-S_Table_S5-Gene_Symbol
Caption: Supplementary Tables
Genes (29): ESR2, ALOX5, CD44, VEGFA, CD40, CCL2, MERTK, EREG, FAS, IL17A, SOCS1, VDR, HSP90B1, ITGB3, FAAH, BID, ERN2, ITGB7, PROCR, CKB, JAK1, EDN1, IL1R1, WAS, RORC, GUCY2C, ANXA1, PIK3R1, SOD1

Column: srep44351-s2.xls-S_Table_S6-Treatments
Caption: Supplementary Tables
Genes (6): IL17A, ANGPTL4, CCL11, CXCL10, IL10, CCL2

Column: srep44351-s2.xls-S_Table_S7-Treatments
Caption: Supplementary Tables
Genes (5): CCL11, CCL2, IL17A, CXCL10, IL10

Column: srep44351-s1.docx-4-Gene_Symbol
Caption: Supplementary File
Genes (9): CREB1, CXCL10, ANGPTL4, IL10, CCL2, IL17A, IL6, RELA, CCL11
